Paper: PMC9308280
Source: Rummagene, which extracts columns of genes from supplementary tables. Genes are given as human symbols even where the study used another organism, and not in the table's order.

Column: 40824_2022_284_MOESM2_ESM.xlsx-Supplementary_Table_2-Unnamed_0
Caption: and all collagen chains (86 analytes total) are reported as averages in Supplementary Table **2**  Additional file 2. Supplementary Table 2: Bottom-up proteomics analytes ofneocartilage constructs. All analytes are reported as a percentage per totalprotein (PROT) content. Of 364 identified analytes, those with an intensitygreater than 0.1%/PROT in at least one sample and all collagen chains (86 proteins total) are reported
Genes (49): ACAA1, ACTB, ANXA2, CALR, COL10A1, COL11A1, COL11A2, COL12A1, COL1A1, COL1A2, COL28A1, COL2A1, COL3A1, COL4A2, COL4A4, COL4A5, COL5A1, COL5A2, COL5A3, COL6A1, COL6A2, COL6A3, COL9A1, COL9A2, CRYAB, DCN, EEF1G, FMOD, GANAB, HSPB1, LDHA, LMNA, MFGE8, MX2, NME2, PGK1, PGS1, PPIA, PRDX6, RAB1B, RPL14, RPN1, RYR1, S100A6, SPAG1, STAT1, TPM4, UBC, VDAC1
